Paper: PMC9607901
Gene lists read by software from the paper's tables and supplementary files (Rummagene). Names were converted to human gene symbols, whatever the organism studied; row order is not kept.

Column: fonc-12-911856.nxml--Target_s
Caption: resistance to chemotherapy and to try to resensitize cancer cells to chemotherapy drugs ( **Table 1**)  Several microRNAs are involved in CRC resistanceP21Sp1, CD248HDACsBcl-2OAZ2Bmi1,MRP5USP49MUL1PDCD4CDX2
Genes (6): BCL2, CDX2, MUL1, OAZ2, PDCD4, USP49
